Paper: PMC3389283
Gene lists read by software from the paper's tables and supplementary files (Rummagene). Names were converted to human gene symbols, whatever the organism studied; row order is not kept.

Column: v1.xml-Table_1-Gene_Symbol
Genes (25): NR3C1, HSD11B2, PTGER3, AKR1C3, NR2F2, PLA2G5, NR2F6, NR4A1, AKR1A1, PPARG, PTGER2, NR0B1, NR4A2, HPGD, HSD11B1, AKR7A2, PGR, NR3C2, AKR1C1, PLA2G12A, PLA2G2A, NR4A3, AKR1C2, PTGER4, NR1H4
